Paper: PMC7731169
Source: Rummagene, which extracts columns of genes from supplementary tables. Genes are given as human symbols even where the study used another organism, and not in the table's order.

Column: molecules-25-05717.nxml--Gene
Genes (6): IL6, SELE, ICAM1, HMOX1, GAPDH, NOX4
